Paper: PMC5249100
Gene lists read by software from the paper's tables and supplementary files (Rummagene). Names were converted to human gene symbols, whatever the organism studied; row order is not kept.

Column: pone.0170453.s001.doc-0-Gene
Caption: and PKTs. Totally 82 proteins, including 69 up-regulated and 13 down-regulated ones, were detected (**S1 Table**)  The changed proteins were identified between RCTs and PKTs.(DOC)  Click here for additional data file
Genes (75): AHNAK, ALDH1A1, ALDH1L1, ALDH2, ALDH7A1, ALDOA, ANXA1, ANXA2, ANXA5, ARF1, ARF4, ATP1A1, ATP6V1B2, CANX, CKAP4, CLTC, COX4I1, CYCS, ECHS1, EEF2, EHHADH, ENO1, FABP3, FLNB, GANAB, GFAP, GLUD2, GSTP1, H1-2, H4C16, HBA2, HNRNPA2B1, HNRNPK, HSD17B10, HSP90B1, HSPA8, HSPD1, HSPE1, HYOU1, KRT8, LMNA, LMNB1, MT-CO2, NME1, NPEPPS, P4HB, PARK7, PARP1, PDHB, PDIA3, PDIA6, PEBP1, PGRMC1, PHB2, PKM, PLS3, PPIB, PRDX6, PRKDC, QDPR, RIDA, RPL18, RPL23A, RPS16, RPS25, RPS3, TOMM22, TPI1, TUBA1C, TUBB, TUBB2A, TUBB4B, UBA1, VIM, YWHAE
